Paper: PMC10690143 (part 3 of 3)
Gene lists read by software from the paper's tables and supplementary files (Rummagene). Names were converted to human gene symbols, whatever the organism studied; row order is not kept.

Column: ccr-23-1122_supp_table_3_suppst3.xlsx-Meta-analysis-Supp_Table_3_ATM_co-mutation_enrichment_analysis_in_KRAS_mutant_tumors
Caption: Supp Table 3. ATM co-mutation enrichment analysis in KRAS mutant tumors, in meta-analysis and within individual cohorts  Click here for additional data file
Genes (596): ABCB11, ABL1, ACVR1, AGO2, AKT1, AKT2, AKT3, ALK, ALOX12B, AMER1, ANKRD11, APC, AR, ARAF, ARHGAP35, ARHGEF12, ARID1A, ARID1B, ARID2, ARID5B, ASXL1, ASXL2, ATR, ATRX, AURKA, AURKB, AXIN1, AXIN2, AXL, B2M, BABAM2, BAP1, BARD1, BCL10, BCL11B, BCL2, BCL2L1, BCL6, BCOR, BCORL1, BIRC3, BLM, BMPR1A, BRAF, BRCA1, BRCA2, BRCC3, BRD3, BRD4, BRIP1, BTK, BUB1B, CADM2, CALR, CARD11, CARM1, CASP8, CBFA2T3, CBFB, CBL, CBLB, CCND1, CCND2, CCND3, CCNE1, CCNQ, CD274, CD276, CD58, CD79B, CDC73, CDH1, CDH4, CDK1, CDK12, CDK2, CDK4, CDK5, CDK6, CDK8, CDKN1A, CDKN1B, CDKN2A, CDKN2B, CDKN2C, CEBPA, CHEK1, CHEK2, CIC, CIITA, COL7A1, COP1, CREBBP, CRKL, CRLF2, CRTC2, CSDE1, CSF1R, CSF3R, CTCF, CTNNA1, CTNNB1, CUL3, CUX1, CXCR4, CYLD, CYSLTR2, DAXX, DCLRE1C, DDB1, DDB2, DDR2, DEPDC5, DICER1, DIS3, DIS3L2, DKC1, DMC1, DMD, DNMT1, DNMT3A, DNMT3B, DOCK8, DOT1L, DROSHA, E2F3, EED, EGFR, EGLN1, EIF1AX, EIF4A2, EIF4E, ELF3, ENG, EP300, EPAS1, EPCAM, EPHA3, EPHA5, EPHA7, EPHB1, ERBB2, ERBB3, ERBB4, ERCC3, ERCC4, ERCC5, ERCC6, ERF, ERG, ERRFI1, ESR1, ETV1, ETV5, ETV6, EWSR1, EXO1, EXT1, EXT2, EZH1, EZH2, FAAP100, FAAP24, FAH, FAN1, FANCA, FANCB, FANCC, FANCD2, FANCE, FANCF, FANCG, FANCI, FANCL, FANCM, FAS, FAT1, FBXW7, FGF19, FGF3, FGF4, FGFR1, FGFR2, FGFR3, FGFR4, FH, FKBP9, FLCN, FLT1, FLT3, FLT4, FOXL2, FOXO1, FOXP1, FUBP1, FUS, FYN, GALNT12, GATA1, GATA2, GATA3, GATA4, GATA6, GBA1, GEN1, GLI1, GLI2, GLI3, GNA11, GNAQ, GNAS, GPC3, GPS2, GRIN2A, GSK3B, GSTM5, H1-2, H3-3B, H3-4, H3-5, H3C10, H3C11, H3C12, H3C13, H3C2, H3C3, H3C4, H3C6, H3C8, HABP2, HELQ, HGF, HLA-A, HLA-B, HMBS, HNF1A, HOXB13, HRAS, ICOSLG, IDH1, IDH2, IFNGR1, IGF1, IGF1R, IGF2, IKBKE, IKZF1, IKZF3, IL10, IL7R, INHA, INHBA, INPP4A, INPP4B, INPPL1, INSIG1, INSR, INSRR, IRF4, IRS1, IRS2, ITK, JAK1, JAK2, JAK3, JAZF1, JUN, KAT6A, KAT6B, KCNIP1, KCNQ1, KDM5A, KDM5C, KDM6A, KDM6B, KDR, KEAP1, KIF1B, KIT, KLF4, KMT2A, KMT2B, KMT2C, KMT2D, KNSTRN, KRAS, LATS1, LATS2, LIG4, LMO1, LMO2, LMO3, LYN, MAF, MALT1, MAP2K1, MAP2K2, MAP2K4, MAP3K1, MAP3K13, MAPK1, MAPK3, MAPKAP1, MAX, MBD4, MCL1, MCM8, MDC1, MDM2, MDM4, MECOM, MED12, MEN1, MET, MGA, MITF, MLH1, MLH3, MPL, MRE11, MSH2, MSH3, MSH6, MSI2, MST1R, MTA1, MTAP, MTOR, MUS81, MUTYH, MYB, MYBL1, MYC, MYCL, MYCN, MYD88, MYOD1, NBN, NCOA3, NCOR1, NECTIN4, NEGR1, NEIL1, NEIL3, NF1, NF2, NFE2L2, NFKBIA, NFKBIE, NFKBIZ, NKX2-1, NKX3-1, NOTCH1, NOTCH2, NOTCH3, NOTCH4, NPM1, NPRL2, NR0B1, NR4A3, NRAS, NRG1, NSD1, NSD2, NSD3, NTRK1, NTRK2, NTRK3, NUF2, NUP93, NUTM1, OGG1, PAK1, PAK5, PALB2, PARP1, PAX5, PBRM1, PDCD1, PDCD1LG2, PDGFRA, PDGFRB, PDPK1, PGBD3, PGR, PHF1, PHF6, PHOX2B, PIK3C2B, PIK3C2G, PIK3C3, PIK3CA, PIK3CB, PIK3CG, PIK3R1, PIK3R2, PIM1, PLCG2, PLK2, PML, PMS1, PMS2, PNKP, PNRC1, POLB, POLD1, POLE, POLQ, POT1, PPARG, PPM1D, PPP2R1A, PPP4R2, PRAME, PRDM1, PRDM14, PREX2, PRF1, PRKAR1A, PRKCI, PRKCZ, PRKD1, PRKDC, PRKN, PRPF40B, PRPF8, PRSS1, PSMD13, PTCH1, PTEN, PTK2, PTK2B, PTP4A1, PTPN11, PTPN14, PTPRD, PTPRS, PTPRT, QKI, RAC1, RAC2, RACK1, RAD21, RAD50, RAD51, RAD51B, RAD51C, RAD51D, RAD54B, RAD54L, RAF1, RASA1, RB1, RBBP8, RBL2, RBM10, RECQL, REL, RELA, RET, RHBDF2, RHEB, RHOA, RHOH, RHOT1, RHPN2, RICTOR, RIF1, RINT1, RIT1, RNF43, RNF8, ROS1, RPA1, RPTOR, RRAGC, RRAS2, RSPO3, RTEL1, RUNX1, RUNX1T1, RXRA, RYBP, SBDS, SDHA, SDHAF2, SDHB, SDHC, SDHD, SERPINA1, SESN2, SESN3, SETBP1, SETD2, SF1, SF3B1, SH2B3, SH2D1A, SHOC2, SHQ1, SLC25A13, SLC34A2, SLITRK6, SLX4, SMAD2, SMAD3, SMAD4, SMARCA4, SMARCB1, SMARCD1, SMARCE1, SMC1A, SMC3, SMO, SMYD3, SOX17, SOX2, SOX9, SPEN, SPOP, SPRED1, SQSTM1, SRC, SS18, STAG1, STAG2, STAT3, STAT5A, STAT5B, STAT6, STK11, STK40, SUFU, SYK, TAL1, TAP1, TAP2, TBX3, TCF3, TCF7L1, TCF7L2, TDG, TEK, TERT, TET1, TET2, TGFBR1, TGFBR2, TLR4, TLX3, TMPRSS2, TNFAIP3, TNFRSF14, TOP1, TOPBP1, TP53, TP53BP1, TP63, TRAF2, TRAF3, TRAF7, TRIM37, TSC1, TSC2, TSHR, U2AF1, UBE2T, UIMC1, UPF1, USP28, USP8, VEGFA, VHL, VTCN1, WAS, WHR1, WRN, WT1, WWTR1, XIAP, XPA, XPC, XPO1, XRCC1, XRCC2, XRCC3, XRCC4, XRCC5, XRCC6, YAP1, YES1, ZFHX3, ZNF217, ZNF708, ZNRF3, ZRSR2

Column: ccr-23-1122_supp_table_3_suppst3.xlsx-GENIE-gene
Caption: Supp Table 3. ATM co-mutation enrichment analysis in KRAS mutant tumors, in meta-analysis and within individual cohorts  Click here for additional data file
Genes (667): ABCB11, ABL1, ABRAXAS1, ACVR1, AGO2, AKT1, AKT2, AKT3, ALK, ALOX12B, AMER1, ANKRD11, APC, AR, ARAF, ARHGAP35, ARHGEF12, ARID1A, ARID1B, ARID2, ARID5B, ASXL1, ASXL2, ATM, ATR, ATRX, AURKA, AURKB, AXIN1, AXIN2, AXL, B2M, BABAM1, BABAM2, BAP1, BARD1, BBC3, BCL10, BCL11B, BCL2, BCL2L1, BCL2L11, BCL2L12, BCL6, BCOR, BCORL1, BIRC3, BLM, BMPR1A, BORCS8-MEF2B, BRAF, BRCA1, BRCA2, BRCC3, BRD3, BRD4, BRIP1, BTK, BUB1B, CADM2, CALR, CAMK1, CARD11, CARM1, CASP8, CBFA2T3, CBFB, CBL, CBLB, CCND1, CCND2, CCND3, CCNE1, CCNQ, CD274, CD276, CD58, CD79A, CD79B, CDC42, CDC73, CDH1, CDH4, CDK1, CDK12, CDK2, CDK4, CDK5, CDK6, CDK8, CDK9, CDKN1A, CDKN1B, CDKN1C, CDKN2A, CDKN2B, CDKN2C, CEBPA, CENPA, CHEK1, CHEK2, CIC, CIITA, COL7A1, COP1, CREBBP, CRKL, CRLF2, CRTC1, CRTC2, CSDE1, CSF1R, CSF3R, CTCF, CTLA4, CTNNA1, CTNNB1, CUL3, CUX1, CXCR4, CYLD, CYSLTR2, DAXX, DCLRE1C, DCUN1D1, DDB1, DDB2, DDR2, DEPDC5, DICER1, DIS3, DIS3L2, DKC1, DMC1, DMD, DNAJB1, DNMT1, DNMT3A, DNMT3B, DOCK8, DOT1L, DROSHA, DUSP4, E2F3, EED, EGFL7, EGFR, EGLN1, EIF1AX, EIF4A2, EIF4E, ELANE, ELF3, ELOC, EME1, ENG, EP300, EPAS1, EPCAM, EPHA3, EPHA5, EPHA7, EPHB1, ERBB2, ERBB3, ERBB4, ERCC1, ERCC2, ERCC3, ERCC4, ERCC5, ERCC6, ERF, ERG, ERRFI1, ESR1, ETV1, ETV4, ETV5, ETV6, EWSR1, EXO1, EXT1, EXT2, EZH1, EZH2, FAAP100, FAAP24, FAH, FAN1, FANCA, FANCB, FANCC, FANCD2, FANCE, FANCF, FANCG, FANCI, FANCL, FANCM, FAS, FAT1, FBXW7, FGF19, FGF3, FGF4, FGFR1, FGFR2, FGFR3, FGFR4, FH, FKBP9, FLCN, FLT1, FLT3, FLT4, FOXA1, FOXL2, FOXO1, FOXP1, FUBP1, FUS, FYN, GALNT12, GATA1, GATA2, GATA3, GATA4, GATA6, GBA1, GEN1, GLI1, GLI2, GLI3, GNA11, GNAQ, GNAS, GPC3, GPS2, GREM1, GRIN2A, GSK3B, GSTM5, H1-2, H2BC5, H3-3A, H3-3B, H3-4, H3-5, H3C10, H3C11, H3C12, H3C13, H3C2, H3C3, H3C4, H3C6, H3C7, H3C8, HABP2, HELQ, HFE, HGF, HLA-A, HLA-B, HMBS, HNF1A, HOXB13, HRAS, ICOSLG, ID3, ID4, IDH1, IDH2, IFNGR1, IGF1, IGF1R, IGF2, IKBKE, IKZF1, IKZF3, IL10, IL7R, INHA, INHBA, INPP4A, INPP4B, INPPL1, INSIG1, INSR, IRF4, IRS1, IRS2, ITK, JAK1, JAK2, JAK3, JAZF1, JUN, KAT6A, KAT6B, KCNIP1, KCNQ1, KDM5A, KDM5C, KDM6A, KDM6B, KDR, KEAP1, KIF1B, KIT, KLF2, KLF4, KLLN, KMT2A, KMT2B, KMT2C, KMT2D, KMT5A, KNSTRN, KRAS, LATS1, LATS2, LIG4, LMO1, LMO2, LMO3, LYN, MAF, MAFB, MALT1, MAP2K1, MAP2K2, MAP2K4, MAP3K1, MAP3K13, MAPK1, MAPK3, MAPKAP1, MAX, MBD4, MCL1, MCM8, MDC1, MDM2, MDM4, MECOM, MED12, MEN1, MET, MGA, MITF, MLH1, MLH3, MPL, MRE11, MSH2, MSH3, MSH6, MSI1, MSI2, MST1, MST1R, MTA1, MTAP, MTOR, MUS81, MUTYH, MYB, MYBL1, MYC, MYCL, MYCN, MYD88, MYOD1, NBN, NCOA3, NCOR1, NECTIN4, NEGR1, NEIL1, NEIL2, NEIL3, NF1, NF2, NFE2L2, NFKBIA, NFKBIE, NFKBIZ, NKX2-1, NKX3-1, NOTCH1, NOTCH2, NOTCH3, NOTCH4, NPM1, NPRL2, NPRL3, NR0B1, NR4A3, NRAS, NRG1, NSD1, NSD2, NSD3, NT5C2, NTHL1, NTRK1, NTRK2, NTRK3, NUF2, NUP93, NUTM1, OGG1, PAK1, PAK5, PALB2, PARP1, PAX5, PAXIP1, PBRM1, PDCD1, PDCD1LG2, PDGFRA, PDGFRB, PDPK1, PGBD3, PGR, PHF1, PHF6, PHOX2B, PIK3C2B, PIK3C2G, PIK3C3, PIK3CA, PIK3CB, PIK3CD, PIK3CG, PIK3R1, PIK3R2, PIK3R3, PIM1, PLCG2, PLK2, PMAIP1, PML, PMS1, PMS2, PNKP, PNRC1, POLB, POLD1, POLE, POLH, POLQ, POT1, PPARG, PPM1D, PPP2R1A, PPP4R2, PPP6C, PRAME, PRDM1, PRDM14, PREX2, PRF1, PRKAR1A, PRKCI, PRKCZ, PRKD1, PRKDC, PRKN, PRPF40B, PRPF8, PRSS1, PSMD13, PTCH1, PTEN, PTK2, PTK2B, PTP4A1, PTPN11, PTPN14, PTPRD, PTPRS, PTPRT, QKI, RAB35, RAC1, RAC2, RACK1, RAD21, RAD50, RAD51, RAD51B, RAD51C, RAD51D, RAD52, RAD54B, RAD54L, RAF1, RARA, RASA1, RB1, RBBP8, RBL2, RBM10, RECQL, RECQL4, REL, RELA, RET, RHBDF2, RHEB, RHOA, RHOH, RHOT1, RHPN2, RICTOR, RIF1, RINT1, RIT1, RNF43, RNF8, ROS1, RPA1, RPL26, RPS6KA4, RPS6KB2, RPTOR, RRAGC, RRAS, RRAS2, RSPO2, RSPO3, RTEL1, RUNX1, RUNX1T1, RXRA, RYBP, SBDS, SDHA, SDHAF2, SDHB, SDHC, SDHD, SERPINA1, SESN1, SESN2, SESN3, SETBP1, SETD2, SF1, SF3B1, SH2B3, SH2D1A, SHOC2, SHQ1, SLC25A13, SLC34A2, SLITRK6, SLX1A, SLX4, SMAD2, SMAD3, SMAD4, SMARCA4, SMARCB1, SMARCD1, SMARCE1, SMC1A, SMC3, SMO, SMYD3, SOCS1, SOS1, SOX17, SOX2, SOX9, SPEN, SPOP, SPRED1, SQSTM1, SRC, SRSF2, SS18, STAG1, STAG2, STAT3, STAT5A, STAT5B, STAT6, STK11, STK40, SUFU, SUZ12, SYK, TAL1, TAL2, TAP1, TAP2, TBX3, TCF3, TCF7L1, TCF7L2, TDG, TEK, TENT5C, TERT, TET1, TET2, TEX12, TFE3, TGFBR1, TGFBR2, TLR4, TLX3, TMEM127, TMPRSS2, TNFAIP3, TNFRSF14, TOE1, TOP1, TOPBP1, TP53, TP53BP1, TP63, TRAF2, TRAF3, TRAF7, TRIM37, TSC1, TSC2, TSHR, U2AF1, UBE2T, UIMC1, UPF1, UROD, USP28, USP8, VEGFA, VHL, VTCN1, WAS, WHR1, WRN, WT1, WWTR1, XIAP, XPA, XPC, XPO1, XRCC1, XRCC2, XRCC3, XRCC4, XRCC5, XRCC6, YAP1, YES1, YWHAE, ZFHX3, ZNF217, ZNF708, ZNRF3, ZRSR2

Column: ccr-23-1122_supp_table_3_suppst3.xlsx-FH-FMI_CGDB-gene
Caption: Supp Table 3. ATM co-mutation enrichment analysis in KRAS mutant tumors, in meta-analysis and within individual cohorts  Click here for additional data file
Genes (301): ABL1, ACVR1B, AKT1, AKT2, AKT3, ALK, AMER1, APC, AR, ARFRP1, ARID1A, ARID1B, ARID2, ASXL1, ATR, ATRX, AURKA, AXL, BACH1, BAP1, BARD1, BCL2, BCL2A1, BCL2L1, BCL2L2, BCL6, BCOR, BCORL1, BCR, BRAF, BRCA1, BRCA2, BRD4, BRIP1, BTK, CARD11, CASP8, CBFB, CBL, CCND1, CCND2, CCND3, CCNE1, CD22, CD274, CD70, CD74, CDC73, CDH1, CDH2, CDK12, CDK4, CDK6, CDK8, CDKN1A, CDKN1B, CDKN2A, CDKN2B, CDKN2C, CEBPA, CHD2, CHD4, CHEK1, CHEK2, CIC, CREBBP, CRKL, CSF1R, CSF3R, CTCF, CTNNA1, CTNNB1, CUL3, CYLD, DAXX, DICER1, DIS3, DNMT3A, DOT1L, EED, EGFR, EMSY, EP300, EPHA3, EPHA5, EPHB1, EPHB4, EPHB6, ERBB2, ERBB3, ERBB4, ERCC4, ERRFI1, ESR1, ETV6, EZH2, FANCA, FANCC, FANCD2, FANCG, FANCL, FAS, FAT1, FAT3, FBXW7, FGF10, FGF12, FGF19, FGF23, FGF3, FGF4, FGF6, FGFR1, FGFR2, FGFR3, FGFR4, FH, FLCN, FLT1, FLT3, FOXP1, FRS2, FUBP1, GABRA6, GATA1, GATA3, GATA4, GATA6, GID4, GLI1, GNAS, GRIN2A, GRM3, HGF, HSD3B1, IDH1, IDH2, IGF1R, IGF2R, IKBKE, IKZF1, IL7R, INPP4B, IRF2, IRS2, JAK1, JAK2, JAK3, KAT6A, KDM5A, KDM5C, KDM6A, KDR, KEAP1, KEL, KIT, KMT2A, KMT2C, KMT2D, LRP1B, LTK, LYN, LZTR1, MAGI2, MAP2K1, MAP2K4, MAP3K1, MAP3K13, MAPK1, MCL1, MDM2, MDM4, MED12, MEN1, MET, MITF, MLH1, MRE11, MSH2, MSH3, MSH6, MST1R, MTAP, MTOR, MUTYH, MYC, MYCL, MYCN, MYD88, NBN, NCOR1, NF1, NF2, NFE2L2, NFKBIA, NKX2-1, NOTCH1, NOTCH2, NOTCH3, NOTCH4, NPM1, NRAS, NSD1, NSD2, NSD3, NTRK1, NUDT1, NUP93, PALB2, PARP1, PARP4, PBRM1, PDCD1LG2, PDGFRA, PIK3C2B, PIK3CA, PIK3CB, PIK3CG, PIK3R1, PIK3R2, PIM1, PLCG2, PMS2, POLD1, POLE, PRDM1, PRKAR1A, PRKCI, PRKDC, PRKN, PRSS1, PRSS8, PTCH1, PTCH2, PTEN, PTPN11, PTPRD, QKI, RAD21, RAD50, RAD51, RAD51B, RAD51C, RAD51D, RAD54L, RAF1, RANBP2, RB1, RBM10, REL, RET, RICTOR, RNF43, ROS1, RPTOR, RUNX1, RUNX1T1, SDHA, SDHB, SDHC, SDHD, SETD2, SF3B1, SGK1, SH2B3, SLIT2, SMAD2, SMAD4, SMARCA4, SMARCB1, SMARCD1, SMO, SOX2, SOX9, SPEN, SPTA1, SRC, STAG2, STAT3, STK11, SUFU, TAF1, TBX3, TEK, TERT, TET2, TGFBR2, TNFAIP3, TNFRSF14, TOP1, TP53, TSC1, U2AF1, VEGFA, VHL, WT1, XPO1, XRCC2, XRCC3, ZNF217, ZNF703

Column: ccr-23-1122_supp_table_3_suppst3.xlsx-GEMINI-gene
Caption: Supp Table 3. ATM co-mutation enrichment analysis in KRAS mutant tumors, in meta-analysis and within individual cohorts  Click here for additional data file
Genes (150): ABL1, ADAMTS20, ALK, APC, AR, ARAF, ARID1A, ATM, ATR, ATRX, AXL, BAP1, BRAF, BRCA1, BRCA2, BTK, CCND1, CCND2, CCNE1, CDH1, CDH20, CDK12, CDK2, CDK4, CDK6, CDKN1B, CDKN2A, CDKN2B, CHEK1, CHEK2, CILK1, CREBBP, CSF1R, CSMD3, CTNNB1, DCC, DDR2, DNMT3A, EGFR, EPHA7, ERBB2, ERBB3, ERBB4, ERG, ESR1, EZH2, FANCA, FANCD2, FANCI, FBXW7, FGF19, FGF3, FGFR2, FGFR3, FGFR4, FLI1, FLT3, GATA2, GATA3, GNAQ, GNAS, HNF1A, HRAS, IDH1, IDH2, IGF1R, JAK2, JAK3, KDR, KIT, KNSTRN, KRAS, MAP2K1, MAX, MCL1, MDM2, MDM4, MED12, MET, MLH1, MRE11, MSH2, MSH6, MTOR, MYC, MYCL, MYCN, MYD88, NBN, NF1, NF2, NFE2L2, NOTCH1, NOTCH2, NOTCH3, NRAS, NTRK1, NTRK2, NTRK3, PALB2, PDGFRA, PDGFRB, PIK3CA, PIK3CB, PIK3R1, PMS2, PNP, POLE, PPARG, PPP2R1A, PTCH1, PTEN, PTPN11, PTPRD, PTPRT, RAD50, RAD51, RAD51B, RAD51C, RAF1, RB1, RET, RHEB, RHOA, RICTOR, RNF213, RNF43, ROS1, SETD2, SF3B1, SLX4, SMAD2, SMAD4, SMARCA4, SMARCB1, SMO, SPOP, SRC, STAT3, STK11, TERT, TET2, TP53, TSC1, TSC2, TSHR, U2AF1, UGT1A1, VHL, WT1

Column: ccr-23-1122_supp_table_3_suppst3.xlsx-ICON-gene
Caption: Supp Table 3. ATM co-mutation enrichment analysis in KRAS mutant tumors, in meta-analysis and within individual cohorts  Click here for additional data file
Genes (221): ABCB11, AGO2, ALK, AMER1, ANKRD11, APC, AR, ARHGEF12, ARID1A, ARID1B, ASXL1, ASXL2, ATM, ATRX, AXL, BCL11B, BCL6, BCOR, BCORL1, BMPR1A, BRAF, BRCA1, BRCC3, BTK, CADM2, CARM1, CBL, CCND1, CCNQ, CD276, CD58, CDC73, CDH1, CEBPA, COL7A1, CREBBP, CSDE1, CTNNA1, CUX1, CYLD, DDB2, DEPDC5, DKC1, DMD, DNMT1, DOCK8, DOT1L, DROSHA, E2F3, EGFR, EIF4A2, ENG, EPAS1, EPCAM, EPHA3, EPHA5, EPHA7, EPHB1, ERBB4, ERF, ESR1, FANCF, FANCI, FANCM, FAT1, FGF19, FGFR2, FGFR4, FLT1, FLT3, FLT4, GATA2, GATA6, GEN1, GLI1, GLI2, GRIN2A, GSTM5, H3C2, H3C8, HLA-B, ICOSLG, IKBKE, IKZF1, IL7R, INHBA, INPP4B, INSIG1, INSRR, IRS1, ITK, JAK2, JAK3, KCNQ1, KDM5A, KDM6A, KDM6B, KDR, KEAP1, KIF1B, KIT, KMT2B, KMT2C, KRAS, LATS1, LATS2, LMO3, MAF, MALT1, MAP2K2, MAPK3, MAX, MCL1, MECOM, MED12, MGA, MST1R, MTOR, MUTYH, MYBL1, MYOD1, NBN, NCOA3, NECTIN4, NEIL3, NF1, NF2, NFE2L2, NFKBIE, NKX2-1, NOTCH1, NOTCH2, NOTCH3, NOTCH4, NR0B1, NRG1, NSD1, NSD2, NTRK2, NTRK3, NUP93, NUTM1, PDGFRA, PHOX2B, PIK3C2B, PIK3C2G, PIK3C3, PIK3CB, PIK3CG, PLCG2, PLK2, PMS1, PNKP, POLD1, POLE, POLQ, POT1, PRDM1, PREX2, PRKCI, PRKDC, PRKN, PRPF40B, PRPF8, PRSS1, PTCH1, PTEN, PTK2, PTK2B, PTPN14, PTPRD, PTPRS, PTPRT, RBBP8, RBM10, RHBDF2, RIT1, ROS1, RRAGC, RUNX1T1, SBDS, SDHAF2, SERPINA1, SETBP1, SETD2, SF3B1, SLC25A13, SLC34A2, SMAD4, SMARCA4, SMARCD1, SMC1A, SMC3, SMO, SOX2, SOX9, SQSTM1, SS18, STK11, SYK, TBX3, TCF3, TERT, TET1, TET2, TGFBR1, TLR4, TOP1, TP53, TP53BP1, TP63, TRAF7, TSC2, U2AF1, UPF1, VEGFA, XIAP, XPC, XPO1, ZFHX3, ZRSR2

Column: ccr-23-1122_supp_table_3_suppst3.xlsx-TCGA-gene
Caption: Supp Table 3. ATM co-mutation enrichment analysis in KRAS mutant tumors, in meta-analysis and within individual cohorts  Click here for additional data file
Genes (562): ABCB11, ABL1, ACVR1, AGO2, AKT1, AKT2, AKT3, ALK, ALOX12B, AMER1, ANKRD11, APC, AR, ARAF, ARHGAP35, ARHGEF12, ARID1A, ARID1B, ARID2, ARID5B, ASXL1, ASXL2, ATM, ATR, ATRX, AURKB, AXIN1, AXIN2, AXL, B2M, BABAM2, BAP1, BARD1, BCL10, BCL11B, BCL2, BCL2L1, BCL6, BCOR, BCORL1, BIRC3, BLM, BMPR1A, BRAF, BRCA1, BRCA2, BRCC3, BRD3, BRD4, BRIP1, BTK, BUB1B, CADM2, CALR, CARD11, CARM1, CASP8, CBFA2T3, CBL, CBLB, CCND2, CCND3, CCNE1, CCNQ, CD274, CD276, CD58, CD79B, CDC73, CDH1, CDH4, CDK1, CDK12, CDK4, CDK5, CDK6, CDK8, CDKN1A, CDKN1B, CDKN2A, CDKN2C, CHEK1, CHEK2, CIC, CIITA, COL7A1, COP1, CREBBP, CRKL, CRLF2, CRTC2, CSDE1, CSF1R, CSF3R, CTNNA1, CTNNB1, CUL3, CUX1, CXCR4, CYLD, CYSLTR2, DAXX, DCLRE1C, DDB1, DDB2, DDR2, DEPDC5, DICER1, DIS3, DIS3L2, DKC1, DMC1, DMD, DNMT1, DNMT3A, DNMT3B, DOCK8, DOT1L, DROSHA, EED, EGFR, EGLN1, EIF1AX, EIF4A2, EIF4E, ELF3, EP300, EPAS1, EPHA3, EPHA5, EPHA7, EPHB1, ERBB2, ERBB3, ERBB4, ERCC3, ERCC4, ERCC5, ERCC6, ERG, ERRFI1, ESR1, ETV1, ETV5, ETV6, EWSR1, EXO1, EXT1, EXT2, EZH1, EZH2, FAAP100, FAAP24, FAH, FAN1, FANCA, FANCB, FANCC, FANCE, FANCG, FANCI, FANCL, FANCM, FAS, FAT1, FBXW7, FGF4, FGFR1, FGFR2, FGFR3, FGFR4, FH, FIP1L1, FKBP9, FLCN, FLT1, FLT3, FLT4, FOXL2, FOXO1, FOXP1, FUBP1, FUS, FYN, GALNT12, GATA1, GATA2, GATA3, GATA4, GATA6, GBA1, GEN1, GLI1, GLI2, GLI3, GNA11, GNAQ, GNAS, GPC3, GPS2, GRIN2A, GSK3B, GSTM5, H1-2, H3-3B, H3-4, H3-5, H3C10, H3C11, H3C12, H3C13, H3C2, H3C3, H3C4, H3C6, H3C8, HABP2, HELQ, HGF, HLA-A, HLA-B, HMBS, HNF1A, HOXB13, HRAS, IDH1, IDH2, IFNGR1, IGF1, IGF1R, IGF2, IKBKE, IKZF1, IKZF3, IL10, IL7R, INHA, INHBA, INPP4A, INPP4B, INPPL1, INSIG1, INSR, INSRR, IRF4, IRS1, IRS2, ITK, JAK1, JAK2, JAK3, JAZF1, JUN, KAT6A, KAT6B, KCNIP1, KDM5A, KDM5C, KDM6A, KDM6B, KDR, KEAP1, KIF1B, KIT, KLF4, KMT2A, KMT2B, KMT2C, KMT2D, KNSTRN, KRAS, LATS1, LATS2, LIG4, LMO1, LMO2, LYN, MALT1, MAP2K4, MAP3K1, MAP3K13, MAPK1, MAPKAP1, MAX, MBD4, MCM8, MDC1, MDM2, MDM4, MECOM, MED12, MEN1, MET, MGA, MITF, MLH1, MLH3, MPL, MRE11, MSH2, MSH3, MSH6, MSI2, MST1R, MTA1, MTAP, MTOR, MUS81, MUTYH, MYB, MYBL1, MYC, MYCN, MYOD1, NAB2, NBN, NCOA2, NCOA3, NCOR1, NECTIN4, NEGR1, NEIL1, NEIL3, NF1, NF2, NFE2L2, NFKBIA, NFKBIZ, NKX2-1, NKX3-1, NOTCH1, NOTCH2, NOTCH3, NOTCH4, NPM1, NPRL2, NR0B1, NR4A3, NRG1, NSD1, NSD2, NSD3, NTRK1, NTRK2, NTRK3, NUF2, NUP93, NUTM1, OGG1, PAK1, PAK5, PALB2, PARP1, PAX5, PBRM1, PDCD1, PDGFRA, PDGFRB, PDPK1, PGBD3, PGR, PHF1, PHF6, PHOX2B, PIK3C2B, PIK3C2G, PIK3C3, PIK3CA, PIK3CB, PIK3CG, PIK3R1, PIK3R2, PIM1, PLCG2, PLK2, PML, PMS1, PMS2, PNRC1, POLB, POLD1, POLE, POLQ, POT1, PPARG, PPM1D, PPP2R1A, PPP4R2, PRAME, PRDM1, PRDM14, PREX2, PRF1, PRKAR1A, PRKCI, PRKCZ, PRKD1, PRKDC, PRKN, PRPF40B, PRPF8, PRSS1, PSMD13, PTCH1, PTEN, PTK2, PTK2B, PTP4A1, PTPN11, PTPN14, PTPRD, PTPRS, PTPRT, QKI, RAC1, RAC2, RACK1, RAD21, RAD50, RAD51, RAD51C, RAD51D, RAD54B, RAD54L, RAF1, RASA1, RB1, RBBP8, RBL2, RBM10, RECQL, REL, RELA, RET, RHBDF2, RHEB, RHOA, RHOH, RHOT1, RHPN2, RICTOR, RIF1, RINT1, RIT1, RNF8, ROS1, RPA1, RPTOR, RRAGC, RRAS2, RSPO3, RTEL1, RUNX1, RUNX1T1, RXRA, RYBP, SBDS, SDHA, SDHAF2, SDHB, SERPINA1, SESN2, SESN3, SETBP1, SETD2, SF1, SF3B1, SH2D1A, SHOC2, SHQ1, SLC25A13, SLC34A2, SLITRK6, SLX4, SMAD2, SMAD3, SMAD4, SMARCA4, SMARCB1, SMARCD1, SMARCE1, SMC1A, SMC3, SMO, SMYD3, SOX17, SOX9, SPEN, SPOP, SPRED1, SQSTM1, SRC, SS18, STAG1, STAG2, STAT3, STAT5A, STAT5B, STAT6, STK11, STK40, SUFU, SYK, TAL1, TAP1, TAP2, TBX3, TCF3, TCF7L1, TCF7L2, TDG, TEK, TERT, TET1, TET2, TGFBR1, TGFBR2, TLR4, TLX3, TMPRSS2, TNFAIP3, TNFRSF14, TOP1, TOPBP1, TP53, TP53BP1, TP63, TRAF2, TRAF3, TRAF7, TRIM37, TSC1, TSC2, TSHR, U2AF1, UBE2T, UIMC1, USP28, USP8, VHL, VTCN1, WAS, WHR1, WRN, WT1, WWTR1, XIAP, XPA, XPC, XPO1, XRCC1, XRCC2, XRCC4, XRCC5, XRCC6, YAP1, YES1, ZFHX3, ZNF217, ZNF708, ZNRF3, ZRSR2
